Paper: PMC13704404
Source: Rummagene, which extracts columns of genes from supplementary tables. Genes are given as human symbols even where the study used another organism, and not in the table's order.

Column: v1.xml-Table_1-Upstream_Regulator
Genes (14): NPC1, SIX2, FMR1, RGS2, MMP9, MAPK1, IL15, RORC, PKM, TGFBR2, KLF6, CGA, INSR, ATG5
